Paper: PMC6536385
Gene lists read by software from the paper's tables and supplementary files (Rummagene). Names were converted to human gene symbols, whatever the organism studied; row order is not kept.

Column: CPR-52-e12602.nxml--Gene
Caption: ABI Prism 7900HT (Applied Biosystems) according to manufacturers’ instructions. For primer sequences, see Table **1**  List of qPCR primers for conventional 384‐well plate qPCRPAX3REVERSEPAX7ALX4SOX2PAX6TWIST1FLK1AFPGATA4VECADMYOD1MYOGEN1NCAM1ACTA1MYHCMYH3MYH8MYH7MYH2OCT4GAPDH
Genes (21): PAX7 GATA4 MYH2 PAX6 MYH7 NCAM1 EN1 AFP MYH3 GAPDH TWIST1 MYH8 SOX2 PAX3 ALX4 POU5F1 MYH6 KDR MYOG MYOD1 ACTA1
